Gene lists read by software from the paper's tables and supplementary files (Rummagene). Names were converted to human gene symbols, whatever the organism studied; row order is not kept.

Genes (5): IRF1, CIITA, ETV7, SPIB, TF
Column: 13073_2024_Article_1317.nxml-Table_1-GWAS_genes

Genes (851): TRPV3, SLC22A16, CPA4, DKK4, ADAM19, RAP1GAP, DNAI4, TGFBI, TMEM139, CFAP47, LRP4, GSTA3, NRP2, CCDC170, NPHP4, FCER1G, TMPRSS11B, KLK14, DHRS9, ATP2A3, TMPRSS11D, BMP3, PREX1, CFAP107, HAPLN3, FLG, TMC8, WFDC6, SLC7A5, SLIT2, KLK12, DNAH9, SNTN, TOGARAM1, C6, SESN1, SAA1, RARRES1, SH3TC2, TIMP1, CXCL10, UPK1B, ABCB11, CYP4X1, ZNF474, CNFN, VWA3B, MAP3K19, BPIFB4, AMIGO2, AMOTL1, LTB, C6orf118, PLP1, BEAN1, SLC22A15, WDR35, JHY, ARRB2, NKX3-1, DNASE1L3, SAXO2, CD1E, EXOC3L4, SUSD2, RNF150, COXFA4L3, LCP2, GRM5, PDE7A, RAB32, SORCS2, TCF24, DEFB1, BEST4, EPPIN, TSPAN2, SAMD15, GJB6, CHST4, AGBL2, CCDC136, IRX5, WDR38, FAM107A, WIF1, EPSTI1, PLCH1, CACHD1, NQO1, ARHGEF6, UBXN10, KIF24, FHAD1, IER3, MAEL, KLK7, GNA14, PLXDC1, TGM2, MB21D2, MROH9, EFHC2, DNAJA4, ANKUB1, MMP9, AK7, CD300LF, TMSB4X, HCK, CEP126, ABCA13, ANGPTL2, DRC3, IL4I1, CLDN17, LFNG, LRRC43, SELP, CCDC69, IL1RN, TGM3, HAVCR2, IL17C, RSPH4A, SULF1, AHRR, B3GNT8, FUT3, CD163L1, S100A4, CRCT1, S100A16, CD14, TMEM40, RHCG, ALPK3, CYP1B1, DNAI7, CCNG2, CAND2, FST, SNCA, AMTN, FABP6, CFAP46, CMTM7, IGF1, SERPINB13, STAC2, GOLGA7B, LYNX1, MGAM, APOE, RAMP1, CWH43, PATL2, SLC7A2, M1AP, OSBPL6, CFAP69, TMPRSS3, SHANK2, TSPAN32, ENPP5, ZBBX, HLA-DMB, LORICRIN, SERPINA3, CSTA, GPX3, SPAG17, COL5A1, MAP6, TNNT3, CFAP54, FBXO2, RPGR, SPAG1, STAB1, DRAM1, BBOF1, TNFRSF12A, CD274, EDIL3, RASAL1, OVOL1, MMP13, VSIG1, HLA-DRA, CCDC30, PROS1, S100A14, LYPD2, CC2D2A, CST4, ASPRV1, LILRB4, ALDH1A3, CA2, MMP7, LRG1, KIF6, CD4, GDF15, CCDC88B, MYEOV, ERICH3, ADH6, COL6A3, MAP9, ST8SIA5, LZTFL1, KCNE1, IL36A, PPIL6, BPIFA2, NNMT, RNF222, SPNS2, EHD1, MNS1, FLNC, TEX26, TTC29, SLC26A4, IFIT1, CCL28, LCP1, HSD17B13, ECT2L, DQX1, KIAA0040, UGT1A6, TMEM92, C10orf90, S100A12, TPPP, B3GNT6, NPDC1, CEACAM5, ALOX15B, SYNPO, SLC4A8, SEMA6B, SSC4D, SLC16A4, CD19, STC1, FOXJ1, DNAAF8, HACD4, MUC5AC, LY75, SLC5A1, LYZ, PCDHA4, CDC14A, BCAT1, MAL, BAIAP3, ARTN, GBP5, TMC1, FAM216B, F5, HSD17B2, PLD4, DAW1, CCDC180, STATH, SCNN1B, KLB, DAPK2, TRIB2, PADI1, EFHC1, BGN, CTNNAL1, CLEC10A, CCL20, CCDC181, EML1, PTPRH, FAT2, CUBN, TSPAN19, ICAM1, APOBEC4, SLC2A6, PDZK1IP1, FOXE1, FAM43A, DNAI2, TSPAN8, OCA2, MSR1, PCDH19, DCDC1, FEZF1, SLAMF8, SAMD9L, ADGRA3, CCDC146, CIMIP6, DYNC2H1, IRX6, MMP1, BCAN, DNAH3, RBPMS, RAET1L, HDAC9, DIXDC1, PALM3, CFAP44, CFAP221, CAPN14, NPHP1, NID1, MUC5B, CD38, PON3, TCTN1, CYSRT1, SORBS2, APOC1, SNED1, INHBA, HMOX1, TKT, KIAA2012, ADGRE5, APOD, KCNH3, IMPA2, SLC22A4, DLEC1, SLC28A2, CCP110, LCE3D, EFHB, RFX3, SFN, SYTL5, GXYLT2, RND1, HID1, SPACA9, RDH10, CFAP90, C3, BCAP29, TESC, F13A1, CCN2, LGI1, PHACTR3, ALMS1, SLC6A8, LCE3E, EPHX3, PAX3, SAXO6, DUSP5, CA12, BANK1, DNAAF11, CIMIP2B, DDIT4, PROM1, LCA5L, SCNN1G, PACRG, CFAP70, C10orf67, LCN2, BARX2, BTG4, PLEKHS1, FSTL1, BMP7, CIBAR2, PPP1R16B, GLDN, BPIFB1, GIPC2, WDR17, LAMC2, ABLIM3, LY6D, IFT56, PCDHB2, SLC26A2, ENKUR, MYCT1, NEK10, GALNT6, ODAD2, SNCAIP, PARVG, DCBLD2, ATF7-NPFF, DMD, FCGR3A, COL1A1, SLC26A9, LTF, DNAAF1, KRT17, MAP3K8, KRT16, NME9, SPOCK2, CCDC89, RHOU, SPA17, TIPARP, ADAMTS9, DNAH5, GAD1, LGALS7B, HLA-DQA2, MS4A1, PLA2G4D, CLDN10, FAM25A, AK8, TRIM31, DNAH6, CXCL9, IGFBP7, FXYD5, SPRR1B, DMRT2, TGM5, CEMIP, MMP3, SDS, CFAP263, KIF27, MMP11, BICC1, DPP10, IL5RA, LGALS1, OMG, TOX, PPP2R2C, AGR2, COL6A2, GBP6, AKR1C2, IFI6, DPP4, CCDC33, PLEKHG7, CCRL2, MAOB, SCGB1A1, SYNE1, ATP6V1B1, FN1, SAA4, CCDC148, VGLL1, SPINK7, KLHDC8A, TFF1, KCNK6, TRMT9B, SERHL2, LRRIQ1, VPS13C, SLC1A4, FTL, NEK5, DUSP8, MAMSTR, VAV1, DRC11, PYCR1, RBM43, ANKRD45, IFT70A, KLK5, KLK11, GPR37, DZIP3, SERPINB3, CERKL, ITGAX, C16orf54, DAPL1, KLHL6, PRPH, CLXN, TLDC2, ALOX5, C11orf16, IFT81, IDO1, DYNC2I1, C7orf57, GLYATL2, KCNS1, ESRRG, ARMC2, SLC16A12, RGS7BP, MYH15, MAFF, GK5, MOBP, MYLK, CRISP3, SNCG, LST1, LMNTD1, ACSBG1, CACNA2D3, LRRC10B, MAMDC2, SPRR2G, CFAP57, DMBT1, ADRA2A, KRT40, IGF2BP2, PRRX2, OLFML2B, BPIFB2, SULT2B1, SVOPL, LXN, MTNR1A, LRIG3, TPPP3, SERPINE1, TMEM45B, CYP1A1, CLIC5, MATCAP2, PSMB9, ALOX12B, HS3ST2, SPRR2D, DMXL2, COL3A1, SPEF2, PNLIPRP3, CRNN, SLC23A1, CLU, TIMP3, C5AR2, CFAP157, BAALC, WDR49, SPAG6, RIBC2, SEC14L3, CXCL5, BCKDHA, SULT1E1, SPRR3, REPS2, KLK6, GLB1L, BHLHE41, KLK8, ENPP4, FMOD, FRMPD2, TNIP3, FBXL2, VNN2, FAM124A, KRTDAP, CX3CL1, DRC2, COL6A6, S100A9, TSPAN5, LDLRAD4, CPE, GFM2, TMPRSS11E, DNAH10, ADTRP, TGM6, FAM20A, TEX9, SPINK5, ITGB2, ZC3H12A, HAS2, NHLRC4, DRC5, NWD1, DTHD1, ANKRD66, C6orf15, VIM, JAKMIP3, CYP2A13, THSD4, CATSPERD, PLA2G4E, GSTM3, PLEK, CCDC81, DACT2, TNFAIP2, SPOCK1, SPRR1A, KIF3A, IL36G, FAM177B, HYDIN, CCDC110, CPLANE1, DRC1, ESR1, CSF3, PLAG1, HEPACAM2, TMEM232, CYB5A, MACROD2, POSTN, TINAGL1, TMEM212, KPRP, SACK1C, SPRR2E, DCDC2B, IFT88, CABCOCO1, COTL1, VNN1, FUT6, SAA2, PLCB2, KRT6A, PRKAR2B, CIITA, STEAP3, NPFFR2, KRT78, IFI44, CLDN23, LTBP1, PMEPA1, CFAP276, ANK3, C12orf75, HAPLN4, CDC42EP5, CDC20B, DZIP1L, COL6A1, EEF1A2, SERPINF1, LAMP3, IQGAP2, HOATZ, CXCL13, FHOD3, TMC6, FILIP1, NTRK3, S100A8, COMP, KLK13, SERPINE2, IQCH, IL33, SEMA3C, ADGB, IFI44L, USH1C, PENK, IGSF10, LRRC74B, PRR29, LCA5, CHL1, EFCAB12, C2orf72, RNASE7, CIMAP3, TMEM213, SPARCL1, FAM227A, COL9A2, SERPINB11, SDR9C7, CIMIP1, DNALI1, IL33R, CDH6, CFAP52, KIF21A, S100A2, IL36RN, UGT1A1, ALDH3A1, CFAP43, USP2, LRRC34, CLMN, CDHR1, KLRC4, PDGFRB, CSRP2, HLA-DQB2, DKK3, CPXM1, IFT57, CCDC138, CROCC2, GAS1, TUBA1A, DLX5, COL5A2, WNT5A, SORL1, SERPINA1, DRC8, ARMC3, RPTN, SELL, TMEM231, SHOX, CMTM3, EDAR, TFF3, RSAD2, TMT1A, RAVER2, ARHGAP28, UCHL1, FZD10, RFTN1, KIF19, COL4A6, CYBB, GPR153, TRNP1, PRSS12, FSD1L, ERICH5, SEMA7A, CBR3, SBSN, IVL, GFRA1, NT5E, FAXDC2, HSF4, MMP2, DNAH7, BPI, ADH7, CRYM, CFAP58, GRAMD2A, DUSP10, SPATA18, FRMD3, SOCS3, CDHR3, LAPTM5, KRT13, IQUB, AKR1B10, SGK1, CCNJL, EFEMP1, MAK, LINGO2, ERBB4, DSCAML1, KCTD12, LONRF2, SHROOM1, DNAH11, APOBR, CAPSL, SLC7A11, ITPRIPL1, CEP290, CCK, LAP3, SEMA5A, ANKRD26, DYNLT5, BIRC3, TMEM67, LHX6, PRSS27, PCSK6, FYB2, ANK1, DNAH12, FOXL1, KLK10, PKP1, OBSCN, PRSS3, GLTP, ATP6V1C2, NEK11, CYP4F22, PPP1R42, VSIG10L, CFAP91, FAM81B, ANGPT1, ITGA9, PIR, CH25H, PIH1D2, FAM180A, PPARGC1A, BIN2, SAMHD1, TPM2, ODAM, CFB, FGF9, PTGER2, CSPP1, CDHR4, ARRB1, STAC, FPR3, GPX2, DDX60L, CIT, CFAP299, GREM1, COL1A2, TUBA4A, TEKT2, CMPK2, EMP3, MAP1A, S100P, FETUB
Column: 13073_2024_1317_MOESM2_ESM.xlsx-Table_S5-Table_S5

Genes (853): ERICH5, GPR153, EFEMP1, IFI6, PROM1, CCDC138, MB21D2, MUC5B, SPRR2D, KRT6A, LZTFL1, TFF1, GK5, GAD1, LCE3D, LGALS1, AK8, CAND2, FAM124A, SDS, SHANK2, MAMSTR, LCA5, NEK5, DNAH12, CST4, DNAAF1, JHY, SELL, IFT56, FLNC, STAC2, SPINK7, TUBA1A, SSC4D, IVL, EMP3, CXCL13, EDAR, DRC11, SLC2A6, FHAD1, COL4A6, FAM107A, GAS1, TCTN1, TEX9, SEMA6B, SAMHD1, EDIL3, GFM2, RND1, CX3CL1, NEK10, PIR, PENK, MUC5AC, NID1, DNAH11, CCNJL, SERPINE2, SERPINB11, KRT40, DLEC1, IFIT1, TUBA4A, DZIP3, COL6A6, IQGAP2, GPX2, CDC20B, RIBC2, RBM43, SERPINF1, KLK13, HYDIN, TMPRSS11D, RNF222, CLDN23, TMC6, PLEKHS1, LAP3, HLA-DQA2, DRC2, ADGRA3, S100A4, RAMP1, LILRB4, SLC28A2, REPS2, ESR1, SLC7A11, PRR29, SPAG17, ARHGEF6, PCDH19, CA2, IFT81, TGM3, SPRR2E, FSD1L, IER3, BIN2, ANGPTL2, EFHC1, ODAM, TMT1A, VSIG10L, TTC29, ADGB, LCP1, LDLRAD4, MATCAP2, TRIB2, CD1E, FGF9, BIRC3, RPGR, LAPTM5, EFCAB12, LHX6, PHACTR3, PADI1, TMEM213, LONRF2, VPS13C, KIAA0040, PPP1R16B, TMEM45B, RPTN, GPX3, INHBA, FOXJ1, TSPAN5, CDC42EP5, SESN1, FOXL1, PDZK1IP1, OVOL1, IRX5, BAALC, CYP4X1, NWD1, DKK4, DNAH6, RHOU, SERPINB3, AK7, CCDC148, SLAMF8, CIMIP1, KLK5, CMTM7, CLDN17, EFHC2, BPI, BARX2, TMEM232, KIF21A, KRT78, FAM25A, FAM216B, PLAG1, SLC6A8, CIITA, TGM2, BCAN, TEKT2, RDH10, TNFRSF12A, HID1, BHLHE41, MYH15, LYNX1, OLFML2B, PARVG, SERPINE1, COL3A1, BPIFB1, COL5A1, MAFF, TKT, GFRA1, WDR17, NT5E, CFAP54, SAA1, VWA3B, CMTM3, TMSB4X, KIF3A, LTBP1, CPXM1, S100A8, LRG1, CCP110, LCA5L, SLC22A15, KLB, KLK11, TMC1, ANGPT1, HAVCR2, CCL28, LY75, CHL1, GBP6, GRAMD2A, PCDHB2, KIF24, ARHGAP28, CNFN, CBR3, CCDC110, SAA4, SAMD15, DPP4, CFAP69, FRMD3, RBPMS, CFAP58, BEST4, ZNF229, ATP6V1C2, TRIM31, HAPLN4, CUBN, GALNT6, FBXO2, CCL20, CD4, ACSBG1, HLA-DRA, SDR9C7, BBOF1, MMP9, CIBAR2, DIXDC1, SLC7A2, MAP6, PTGER2, COL6A3, DNAAF11, ST8SIA5, F5, FAM177B, RHCG, NPHP1, BPIFB2, TPPP, CCL18, RAVER2, CCDC69, KIF6, AKR1C2, LCP2, ICAM1, ARMC2, MYLK, RNF150, NPHP4, ALOX12B, AHRR, FAXDC2, CYP4F22, DRC1, FPR3, KLK12, MAOB, CD163L1, WFDC6, LYPD2, TPPP3, SLC26A4, EPSTI1, ALOX5, GDF15, TNNT3, APOBEC4, SRCIN1, MYEOV, CCDC136, PLP1, UGT1A8, MNS1, SAMD9L, HSD17B2, DMRT2, COL1A1, ABCA13, PSMB9, DCDC2B, ITGAX, FOXE1, GNA14, RARRES1, LMNTD1, OMG, PLEK, CRCT1, SH3TC2, COL1A2, AMTN, SPACA9, SEMA7A, SHROOM1, IQCH, HS3ST2, BCAP29, BGN, TMEM231, SPAG1, UPK1B, S100A14, CYP1B1, FBXL2, CXCL5, S100A9, ZNF474, POSTN, HDAC9, CCDC181, IL33R, CFAP46, CDH6, MGAM, CTNNAL1, S100A2, CD14, PRSS27, CFAP70, ALPK3, FHOD3, KIF19, PDE7A, PLXDC1, FAT2, PPP2R2C, MYCT1, SPRR1B, ANKRD45, HLA-DQB2, KRT13, PCDHA4, CPA4, JAKMIP3, KLHL6, PROS1, CRISP3, CABCOCO1, LGI1, PTPRH, HLA-DMB, LINGO2, FLG, KCNE1, GLYATL2, IL36A, SLC16A12, CIMIP6, RAB32, LRIG3, PACRG, FRMPD2, DMD, SNED1, WDR49, MS4A1, MAEL, FZD10, SLC26A9, IL5RA, SCNN1B, B3GNT6, IGF2BP2, SEMA5A, DRC5, LY6D, IL36G, KLK10, STAC, PATL2, PAX3, SFN, APOC1, THSD4, FYB2, RNASE7, IFT88, ADH7, SLC1A4, CC2D2A, CFAP57, TSPAN19, IGF1, CLXN, BEAN1, KLK7, KLK8, PALM3, BCAT1, PPP1R42, ITPRIPL1, CFAP43, VNN2, VSIG1, DRAM1, ODAD2, UCHL1, SYTL5, CPE, STC1, M1AP, CYB5A, DPP10, DNALI1, LTF, RSAD2, UGT1A6, GLB1L, TMPRSS3, CCDC170, C11orf16, DNAJA4, SOD2, IFT57, C5AR2, BPIFB4, CFB, C3, GOLGA7B, FSTL1, GXYLT2, SPINK5, PLCB2, MSR1, FEZF1, CRYM, CFAP91, NQO1, USP2, C6orf15, SERHL2, LST1, SPNS2, SUSD2, PIH1D2, AGBL2, CD19, PRKAR2B, DNAH7, IL4I1, SLIT2, DNAH3, IMPA2, ARRB2, SNCAIP, EHD1, ITGA9, VAV1, LRRIQ1, MAK, DRC8, TRMT9B, FAM81B, HAPLN3, HOATZ, DYNLT5, AGR2, TFF3, DNAH9, TIPARP, PRSS12, PREX1, EPPIN, UBXN10, ALDH3A1, HEPACAM2, DYNC2H1, SORBS2, CEMIP, GIPC2, DNASE1L3, BICC1, SAA2, CIMIP2B, BTG4, PRPH, NME9, CFAP47, KLK6, ADH6, TINAGL1, ADAMTS9, LGALS7B, AMOTL1, MAL, LRRC34, MAP9, TSPAN8, TGM6, IDO1, EPPK1, ARTN, NEK11, LAMC2, NNMT, CFAP52, PPIL6, GPR37, WNT5A, SEC14L3, CDHR3, TESC, EML1, CMPK2, TRPV3, TOGARAM1, RFX3, CCRL2, FAM180A, FUT3, C7orf57, ANK1, NPDC1, IGFBP7, C6orf118, DDIT4, USH1C, COXFA4L3, EXOC3L4, SBSN, ALDH1A3, STAB1, PYCR1, AMIGO2, SYNPO, SOCS3, C10orf90, OCA2, MSMB, SHOX, FABP6, CFAP276, APOBR, GLDN, KLRC4, MACROD2, SAXO2, DQX1, DCBLD2, CFAP263, DACT2, CLDN10, CWH43, MROH9, LTB, ANK3, ATP2A3, ANKRD26, KCTD12, CLEC10A, SPRR3, KIF27, TNIP3, PLEKHG7, CA12, SLC4A8, CCNG2, TMEM40, SCNN1G, CDC14A, DLX5, CH25H, C10orf67, CEP126, RASAL1, GABRQ, MOBP, CCDC30, VNN1, WIF1, SPRR1A, MAMDC2, C16orf54, KCNH3, BANK1, BPIFA2, DAPK2, TCF24, FETUB, TSPAN2, CLIC5, IFI44L, DNAAF8, SPAG6, DSCAML1, DEFB1, TOX, SLC26A2, SORCS2, TNFAIP2, CCDC146, LRRC10B, CFAP44, DMXL2, COTL1, DNAI7, CDHR4, S100P, DUSP5, ZC3H12A, PMEPA1, DCDC1, HSD17B13, CYP1A1, TRNP1, MAP3K8, LYZ, PON3, PLCH1, RAET1L, PNLIPRP3, VGLL1, NTRK3, IFI44, DNAI4, SLC23A1, WDR35, SNTN, KPRP, CD300LF, PLD4, GRM5, TPM2, DRC3, CD38, LRP4, CCDC39, ABLIM3, CFAP90, LXN, DMBT1, ARMC3, CSRP2, CCN2, DNAI2, TMPRSS11E, B3GNT8, SNCA, RSPH4A, CATSPERD, CCDC33, CSPP1, ALOX15B, PPARGC1A, MMP13, GAS2L2, F13A1, TEX26, MMP2, BAIAP3, IL33, PCSK6, ESRRG, STEAP3, CAPSL, DAW1, CXCL10, GSTM3, CDHR1, OSBPL6, SAXO6, SLC22A4, PLA2G4D, C2orf72, SORL1, COL6A1, CFAP157, ADRA2A, IL36RN, ZBBX, LFNG, SCGB1A1, MMP7, ADAM19, CAPN14, KCNS1, FUT6, LAMP3, CACNA2D3, SULT2B1, TMEM212, FAM227A, SPARCL1, HAS2, TMEM67, IFT70A, LRRC43, CYSRT1, TSPAN32, TLDC2, FN1, SPEF2, SLC5A1, SULT1E1, RFTN1, SLC22A16, BMP3, RAP1GAP, FST, DTHD1, CHST4, FCER1G, PRSS3, ERBB4, CRNN, CXCL9, ECT2L, SERPINA1, SGK1, DAPL1, AKR1B10, DUSP8, FILIP1, ANKUB1, ARRB1, DUSP10, SEMA3C, SPRR2G, ENKUR, DYNC2I1, EPHX3, PLA2G4E, CCDC180, CCDC88B, STATH, TGM5, C12orf75, BMP7, SPOCK2, NKX3-1, PRRX2, FAM43A, MMP11, LCE3E, ATP6V1B1, GLTP, CIMAP3, CEACAM5, CIT, IL1RN, DNAH10, SERPINA3, NRP2, C6, SULF1, SLC7A5, SLC16A4, SACK1C, CLMN, KCNK6, CACHD1, SYNE1, DHRS9, ABCB11, SELP, TMPRSS11B, TMEM139, FAM20A, TIMP3, SPA17, MMP1, GBP5, ASPRV1, WDR38, EFHB, PKP1, KLHDC8A, ENPP5, PDGFRB, GSTA3, S100A12, NPFFR2, CFAP107, KRT16, IL17C, MMP3, SNCG, EEF1A2, GJB6, MTNR1A, FCGR3A, FTL, ITGB2, TMC8, TGFBI, CCK, CSF3, DNAH5, DZIP1L, MAP3K19, APOE, HSF4, CYBB, SVOPL, HACD4, GREM1, S100A16, CD274, CPLANE1, IRX6, COL9A2, FMOD, HCK, TIMP1, FXYD5, DKK3, COL6A2, ADTRP, CCDC89, OBSCN, IGSF10, NHLRC4, ANKRD66, ENPP4, CSTA, CERKL, DDX60L, IQUB, CYP2A13, TMEM92, SERPINB13, CFAP299, ALMS1, MAP1A, HMOX1, KRTDAP, KRT17, SPOCK1, RGS7BP, VIM, APOD, BCKDHA, COL5A2, ERICH3, SPATA18, CEP290, CCDC81, KLK14, CLU, COMP, LCN2
Column: 13073_2024_1317_MOESM2_ESM.xlsx-Table_S5-Unnamed_1

Genes (78): DYNC2I1, RARRES1, DRC1, HLA-DQA2, DAPL1, SPINK5, HAPLN4, FOXE1, FLG, TPM2, TNIP3, LHX6, FSTL1, TOX, LGALS7B, DDX60L, JAKMIP3, UGT1A6, UPK1B, SACK1C, LORICRIN, SERPINE1, NKX3-1, UCHL1, ABLIM3, IGSF10, PLCB2, GSTM3, LONRF2, NPFFR2, MMP13, TRIM31, DPP4, CH25H, RAP1GAP, IQGAP2, CCL28, CIT, CBR3, MMP1, SERHL2, LY6D, LFNG, SPRR1A, LY75, SORCS2, PSMB9, NTRK3, CAND2, SERPINB11, HLA-DQB2, SULF1, DRC8, PLXDC1, APOE, GAD1, DRAM1, APOD, SLC16A4, GRM5, FXYD5, FABP6, IRX6, CIITA, DEFB1, FBXO2, EPPIN, PREX1, DPP10, WNT5A, PALM3, SERPINB3, SSC4D, APOC1, LXN, SUSD2, RGS7BP, SLC22A16
Column: 13073_2024_1317_MOESM2_ESM.xlsx-Table_S7-Table_S7

Genes (77): DRC1, HLA-DQA2, TRIM31, PLCB2, CCL28, DEFB1, MMP13, CAND2, SERPINB3, TNIP3, FOXE1, FXYD5, DRAM1, EPPIN, SERPINB11, APOD, LFNG, NPFFR2, LY6D, LHX6, CH25H, LY75, DYNC2I1, CBR3, UPK1B, UGT1A6, PALM3, DDX60L, GSTM3, SORCS2, SLC16A4, IGSF10, NTRK3, SULF1, IQGAP2, HLA-DQB2, PREX1, SSC4D, LXN, RAP1GAP, LGALS7B, HAPLN4, SLC22A16, WNT5A, PSMB9, UCHL1, DPP4, GRM5, DAPL1, FLG, MMP1, PLXDC1, SACK1C, DRC8, APOE, SERPINE1, FBXO2, CIITA, TPM2, LONRF2, JAKMIP3, FSTL1, ABLIM3, SPRR1A, CIT, GAD1, IRX6, TOX, SUSD2, NKX3-1, RGS7BP, SPINK5, FABP6, SERHL2, RARRES1, DPP10, APOC1
Column: 13073_2024_1317_MOESM2_ESM.xlsx-Table_S7-Unnamed_1

Genes (39): LHX6, BTN3A2, MPZL3, SETD9, HLA-DPA1, HLA-DRB1, ZFP57, GINM1, MICA, DCST1, PSORS1C1, PIK3CB, DCST2, TRIM31, VARS2, C4A, HLA-DQB2, POU5F1, XXYLT1, HLA-C, HLA-DQA2, CASP10, LY6G6C, RAET1G, RASIP1, NUP43, CKMT1A, LTBP2, FUT2, HLA-DQA1, HLA-DRB5, HLA-G, FADS1, HLA-DQB1, DDTL, MIF, BDH1, CASP8, GSTT2
Column: 13073_2024_1317_MOESM2_ESM.xlsx-Table_S8-Unnamed_3

Genes (40): HLA-DQA1, HLA-DQB2, FADS1, MIF, XXYLT1, HLA-DRB5, MICA, PIK3CB, LTBP2, DDTL, SETD9, HLA-DPA1, PSORS1C1, DCST1, HLA-DQA2, MPZL3, HLA-C, DCST2, GINM1, VARS2, LY6G6C, HLA-DQB1, BDH1, GSTT2, RASIP1, LHX6, CKMT1A, HLA-DRB1, CASP10, RAET1G, TRIM31, BTN3A2, ZFP57, NUP43, HLA-G, C4A, FUT2, POU5F1, CASP8, GSTT1
Column: 13073_2024_1317_MOESM2_ESM.xlsx-Table_S8-Unnamed_4

Genes (309): PPL, OSCAR, BRCA2, PKD2L1, HLA-DOB, H4C8, CSK, ZDHHC11, PYY, TMEM132C, LCORL, ANKS1A, SH2B3, GPATCH2, SECISBP2L, DLST, CHRNA3, HLA-C, ZNF670, ERLIN1, AFTPH, FRY, TUBA1C, SATB1, TRIM35, SRBD1, BTBD9, DCAF8, SNTG2, TRIM26, TLDC2, EPHB1, DAB2IP, AKR1B10, APOM, DCC, MIER2, TMEM221, CABCOCO1, MASTL, TMEM106B, SFTA2, ENPP3, DUSP23, IRF4, MKLN1, DLGAP2, TMEM237, XXYLT1, SLC6A6, XPO7, CLPTM1L, PLD5, ETS2, LMNA, IL12B, SVOPL, KRT8, CPS1, FOXP1, HS2ST1, ACVR1B, NPAS3, SLC17A4, RAD52, AK9, TENM4, PLCB1, TRIM49, ESM1, MTX1, DSCAM, C8orf34, CDH9, SEMA6D, ZSCAN12, NEU1, GALNT17, SYNGR2, TMEM218, CHRNA5, CDH8, FOXN3, VTI1A, CAMK2D, HLA-DMB, NAF1, SCGN, ASB7, ADGRF3, GPC5, EIF4E2, SLC35D2, AQP3, ADAD2, CYP2A7, IL33, LRRC8D, NCOA1, CRP, TGM5, FGFR2, NEDD9, SPI1, SLC22A2, SMCO2, TERT, DCBLD1, LRP11, ESR1, IL1RAP, VSNL1, DDR1, CACNA2D1, MBOAT2, RNLS, CEP170, NR4A3, NTM, ZNF322, SLF2, SLC44A4, NCOA2, NEB, POLR1H, BMP6, CRTAC1, DBH, TMA16, TP53BP1, GSTT1, MEGF9, LIPC, FUT2, HLA-DQB1, ZSCAN23, ETFBKMT, PPP1R18, RAB31, CABLES1, SCIN, SYNE3, CDKN2A, KCNH1, ELOVL5, MIGA1, PTGFR, GALNTL6, TCERG1L, ZSCAN9, THRB, SNRPA1, DYNC2H1, KIAA0753, ROBO2, NBAS, FAM124B, SBF2, HNF1B, UBE3A, UBR2, MPZL2, REXO4, ABCG2, GPX6, TP63, TUB, ZNF623, VARS2, LRFN2, ADGRV1, BAG6, AK5, NRG1, FADS2, ECPAS, FAM227B, RAD51B, CRTAM, RYR2, DEPDC7, PDS5B, MTAP, GABRB1, RGS6, MYNN, TNXB, PHACTR2, DNAJB4, STK33, SEZ6L2, PGBD1, RUFY1, BABAM1, PRDM15, CLSTN2, EZH2, TFPI, CTIF, CROT, ERICH6B, PKP2, FGF13, CHEK1, ZSCAN31, ATAD5, OGDH, GALK2, WDR76, CACNA2D3, MORF4L1, XRCC4, MTMR3, MUC22, DKK3, HLA-DQA1, CASP8, GHR, FOXP4, STAT6, NF1, SIGLEC11, NALF1, BPTF, MYO10, IPPK, TTLL7, NPFFR1, NEK10, KIF16B, KDM4A, PCSK2, PC, DCUN1D4, SDR9C7, BAZ1A, WNK1, CHEK2, DLG2, NALCN, MPZL3, PCARE, RALY, MIPEP, DCLK1, HLA-DPA1, TMEM26, SAXO1, THSD7B, HRH4, FCHO2, TMEFF1, CMKLR1, GPD2, POU3F3, GABRG3, SLC30A8, FIGN, HAPLN3, SHOX2, STRC, PDE3A, CARMIL1, NPHP4, ADAR, BBX, BTN3A1, PLIN3, IL36R, ZZZ3, CNTLN, DCTN4, PTH2R, ADARB2, CYP2A6, SLC1A6, ETAA1, DORIP1, BTN3A3, TEKT5, BTN2A1, ADAMTS7, ZNF184, CATSPER2, RBMS3, SC5D, ABCC4, LPCAT1, COL1A1, UMAD1, HHAT, VSTM1, MIGA2, PANX1, TSPAN15, CD164, NUMBL, RIMS1, HLA-B, C1D, SYT9, C6orf15, MAP3K20, WWOX, COBL, ZNF254, PBX3, TRPA1, NAALADL2
Column: 13073_2024_1317_MOESM2_ESM.xlsx-Table_S10-Unnamed_13

Genes (371): ABCG2, OR5AN1, NAALADL2, WDR76, KIAA1217, PKD2L1, FUT2, TG, RUNX2, MYO9B, BEND2, SYNPR, PTPA, MYO16, FOXN3, ASRGL1, ADAMTSL1, GLIS3, DLG2, TXNDC11, GALK2, NR2E3, KCNH1, CASP8, CACNA2D1, ZNF322, TMA16, SYNGR2, AGBL1, DYTN, H2AC6, MAP3K20, PPIA, PRMT3, THRB, LPXN, CGAS, MYRIP, STK33, NOL4, AKR1B10, PLIN3, MMP26, NBAS, DCTN4, GNG2, NALCN, ARHGAP28, WWOX, SFMBT2, C6orf58, RBFOX3, OPN1LW, SNRPA1, FOXK2, TSPAN15, TP63, SBF2, IRF4, CARM1, STK10, MRPS22, TRAF6, XRCC4, FGFR2, FADS2, NCOA2, DCUN1D4, PCSK2, KIF16B, COL13A1, PLEKHA5, TP53BP1, NF1, PDE3A, PTGFR, SUGCT, SEC11A, PTPRD, CDH8, TNK2, MASTL, PROS1, BPTF, ADAMTS6, LMNA, FCHO2, GRID1, RYR2, DLST, FGGY, ADAD2, EZH2, IKZF4, FRY, SNX25, DAGLA, ADGRV1, CHRNA5, NTM, HECW1, TUB, CHEK2, PTH2R, TMPRSS2, SCIN, ENPP3, PHACTR2, RGS6, CRTAC1, SCGN, ETFBKMT, PCDH9, TENM4, PAK5, BBX, MIGA1, NFATC1, KSR2, ITPR1, PANX1, NRG1, BTN2A1, CHEK1, SDR9C7, TMEM132C, KRT8, PLCB1, GABRB1, PYY, SLC52A1, PLXNA4, MEGF9, PMFBP1, RELL1, ABCC4, RUNX1, NPFFR1, HYKK, TRHDE, TRPM3, BRF1, ERICH6B, LDLRAD4, ANKRD7, NEB, ADH1B, MKLN1, THSD7B, BRCA2, CAMK1D, MALRD1, VWDE, NALF1, VTI1A, IL1RAP, TNIK, ZSCAN12, CLYBL, C8orf34, FGF13, SEZ6L2, LAMA5, ZSWIM3, CCDC6, RAD52, YWHAQ, VWF, DBH, DPY30, PIK3CB, TCERG1L, NUMBL, NTRK2, MORF4L1, PTPRJ, AK9, PLA2G4E, REPS2, DAG1, HS6ST1, MBOAT2, GPC5, CNTNAP2, SVOPL, GFRA1, TAF1, CEACAM3, SECISBP2L, CNTLN, PRKCI, NCOA1, GALNT17, SYT17, ELOVL5, CSK, AIFM3, KIAA1210, SLC30A8, ANXA2, RBFOX1, WDR19, CACNA2D3, SNX29, UBR2, PLD5, PGBD1, CMKLR1, FRMD6, ECPAS, AFG1L, CPPED1, CCDC154, FAM227B, CENPP, DCLK1, FAM124B, TECRL, SLC6A6, MIPEP, UBE3C, CADPS2, NHSL2, ALDH1A2, CATSPER2, MAGI2, ESR1, DSCAM, UBE4A, SEMA6D, COL21A1, PBX3, PWWP2B, DYM, WNK1, PIK3R5, BMP6, CLSTN2, AK5, MTUS1, C1D, DOCK1, PARVB, ROBO2, DCC, ZFPM2, BTN3A1, CHD7, DPF3, ESM1, MPZL2, ZZZ3, GRAMD1C, DOCK8, PRDM15, PTK2, CARMIL1, USP34, SPOCK1, HAPLN3, EGLN3, LRFN2, ZSCAN31, PKM, CROT, SAXO1, ETAA1, SOS2, DLC1, LAMA1, ADAMTS7, GNG7, UBAP2, SLC17A4, DNAH11, LRP1B, CABLES1, ANO5, ZNF460, ACVR1B, CAMK2D, RIMS1, CHRNA3, VSNL1, ARSG, GPD2, MUC4, KCNE4, MYO10, C1S, XXYLT1, NPAS3, ADARB2, PID1, SRBD1, TBC1D8B, CPNE4, DAZL, TRIML2, BRD9, TRPM6, SMCO2, COBL, CD164, ADAR, DYNC1I1, MUC22, PLXDC2, ALPK3, STEAP1B, KIAA0753, ERCC2, QTMAN, COL22A1, CAPN13, TMEM237, GHR, RAB31, TBX5, TERT, NRXN1, BTN3A3, GPATCH2, PDS5B, IL33, LINGO2, TOPAZ1, FUBP1, TEKT5, TTC7A, WFDC11, PHF8, MTMR3, PPL, MCTP1, SLC1A6, WNT2, XPO7, ANKS1A, SYT9, SKAP2, NAF1, RALY, CELF4, DERA, ZBTB7C, ACAP2, CDK19, EIF4E2, TAFA4, ASIC2, GALNTL6, CHCHD6, SEMA5A, DEPDC7, RP1, RNLS, EPHB1, SPI1, TRIM35, PAPPA, NEDD9, PC, TLDC2, EYA4, LBH, LCORL, BTBD9, NEK10, RAD51B, NELL1
Column: 13073_2024_1317_MOESM2_ESM.xlsx-Table_S10-Unnamed_17

Paper: PMC11000304
